Paper: PMC6853976
Gene lists read by software from the paper's tables and supplementary files (Rummagene). Names were converted to human gene symbols, whatever the organism studied; row order is not kept.

Column: 41598_2019_Article_52724.nxml--GENE
Caption: meta-analyses p-values for LAS&AD, LVID&AD, LVM&AD, LAS&LVID&LVM&AD and LVID&LVM&AD and calculated gene-wise statistics (Table **4**)  Top ranked genes for the combined analysis of echocardiographic traits and AD after genome wide association meta-analysis and gene-wise statistics calculationNIF3L1PPIL3RSRC1CLK1MLF1ORC2BZW1SLC5A4RFPL2C22orf42GFM1ALDOBZNF189MRPL50BAATLXNTMEM246RNF20SKA1CXXC1
Genes (20): ALDOB, BAAT, BZW1, C22orf42, CLK1, CXXC1, GFM1, LXN, MLF1, MRPL50, NIF3L1, ORC2, PGAP4, PPIL3, RFPL2, RNF20, RSRC1, SKA1, SLC5A4, ZNF189
